Paper: PMC5483948
Gene lists read by software from the paper's tables and supplementary files (Rummagene). Names were converted to human gene symbols, whatever the organism studied; row order is not kept.

Column: v1.xml-Table_1-Substrate
Genes (5): FADD, SMAD2, CHEK2, EPS15, PTK2B
